Paper: PMC12408744
Gene lists read by software from the paper's tables and supplementary files (Rummagene). Names were converted to human gene symbols, whatever the organism studied; row order is not kept.

Column: 12015_2025_10939_MOESM1_ESM.docx-0-Table_S1_Primer_sequences_for_gene_expression_analysis
Genes (16): ANGPT1 BDNF CLDN5 GDNF ICAM1 IGF1 IGFBP5 MMP9 NOS2 OCLN PDGFA PTGS2 SELE SELP VCAM1 VEGFA
